Paper: PMC10599750
Source: Rummagene, which extracts columns of genes from supplementary tables. Genes are given as human symbols even where the study used another organism, and not in the table's order.

Column: aging-15-205094-s002.xls-Sheet1-Supplementary_Table_1_15_endoplasmic_reticulum_stress-related_gene_set_with_660_genes_were_acquired_through_the_Molecular_Signatures_Database; aging-15-205094-s003.xls-Sheet1-Supplementary_Table_2_After_348_duplicate_genes_were_removed_312_endoplasmic_reticulum_stress-related_genes_remained
Caption: reticulum stress-related gene sets with a total of 660 genes were obtained from MSigDB (**Supplementary Table 1**)
Genes (310): ABCA7, ABL1, AGR2, AIFM1, ALOX15, ALOX5, AMFR, ANKS4B, ANKZF1, APAF1, AQP11, ASNS, ATF3, ATF4, ATF6, ATF6B, ATG10, ATP2A1, ATP2A2, ATP2A3, ATXN3, AUP1, BAG6, BAK1, BAX, BBC3, BCAP31, BCL2, BCL2L1, BCL2L11, BFAR, BHLHA15, BOK, BRSK2, CALR, CALR3, CANX, CASP4, CAV1, CCDC47, CCL2, CCND1, CDK5RAP3, CEBPB, CEBPG, CERT1, CFTR, CHAC1, CLGN, CLU, COPS5, CREB3, CREB3L1, CREB3L2, CREB3L3, CREB3L4, CREBZF, CTH, CXCL8, DAB2IP, DCP2, DDIT3, DDRGK1, DDX3X, DERL1, DERL2, DERL3, DIS3, DNAJB12, DNAJB14, DNAJB2, DNAJB9, DNAJC10, DNAJC18, DNAJC3, ECPAS, EDEM1, EDEM2, EDEM3, EIF2AK1, EIF2AK2, EIF2AK3, EIF2AK4, EIF2B5, EIF2S1, EIF4G1, ELAVL4, EP300, ERLEC1, ERLIN1, ERLIN2, ERMP1, ERN1, ERN2, ERO1A, ERP27, ERP29, ERP44, EXOSC1, EXOSC2, EXOSC3, EXOSC4, EXOSC5, EXOSC6, EXOSC7, EXOSC8, EXOSC9, FAF1, FAF2, FAM8A1, FBXO17, FBXO2, FBXO27, FBXO44, FBXO6, FCGR2B, FGF21, FICD, FLOT1, FOXRED2, GET4, GORASP2, GRINA, GSK3B, HERPUD1, HERPUD2, HM13, HSP90B1, HSPA1A, HSPA5, HYOU1, IGFBP1, ITPR1, JKAMP, JUN, KHSRP, LPCAT3, LRRK2, MAGEA3, MAN1A1, MAN1B1, MANF, MAP1LC3A, MAP3K5, MAPK8, MARCHF6, MARCKS, MBTPS1, MBTPS2, NCCRP1, NCK1, NCK2, NFE2L2, NFYA, NFYB, NFYC, NGLY1, NHLRC1, NIBAN1, NPLOC4, NR1H2, NR1H3, NRBF2, NUPR1, OPA1, OS9, P4HB, PARK7, PARN, PARP16, PDIA2, PDIA3, PDIA4, PDIA6, PDX1, PIGBOS1, PIK3R1, PIK3R2, PLA2G6, PMAIP1, PML, PPP1CA, PPP1CB, PPP1CC, PPP1R10, PPP1R11, PPP1R12A, PPP1R12B, PPP1R12C, PPP1R13B, PPP1R14A, PPP1R14B, PPP1R14C, PPP1R14D, PPP1R15A, PPP1R15B, PPP1R16A, PPP1R16B, PPP1R1A, PPP1R1B, PPP1R1C, PPP1R2, PPP1R3A, PPP1R3B, PPP1R3C, PPP1R3D, PPP1R3E, PPP1R3F, PPP1R3G, PPP1R7, PPP1R8, PPP1R9A, PPP2CB, PRKN, PSMC6, PTPN1, PTPN2, QRICH1, RACK1, RASGRF1, RASGRF2, RCN3, RHBDD1, RHBDD2, RNF103, RNF121, RNF139, RNF175, RNF183, RNF185, RNF186, RNF5, RNFT1, RNFT2, SCAMP5, SDF2L1, SEC16A, SEC61B, SEL1L, SEL1L2, SELENOK, SELENOS, SERINC3, SERP1, SERP2, SESN2, SGTA, SGTB, SIRT1, SRPX, STC2, STT3B, STUB1, SVIP, SYVN1, TBL2, THBS1, THBS4, TMBIM6, TMCO1, TMED2, TMEM117, TMEM129, TMEM259, TMEM33, TMEM67, TMTC3, TMTC4, TMUB1, TMUB2, TMX1, TNFRSF10B, TOR1A, TP53, TRAF2, TRIB3, TRIM13, TRIM25, TTC23L, TXNDC12, UBA5, UBAC2, UBE2G2, UBE2J1, UBE2J2, UBE4A, UBE4B, UBQLN1, UBQLN2, UBXN1, UBXN10, UBXN4, UBXN6, UBXN8, UFC1, UFD1, UFL1, UFM1, UGGT1, UGGT2, UMOD, USP13, USP14, USP19, USP25, VAPB, VCP, WFS1, XBP1, YOD1
